Paper: PMC5830331 (part 1 of 3)
Source: Rummagene, which extracts columns of genes from supplementary tables. Genes are given as human symbols even where the study used another organism, and not in the table's order.

Column: 13073_2018_520_MOESM2_ESM.xlsx-Table_S7-Unnamed_2
Caption: pathways of interest were obtained from the Network Data Exchange [44, 45] downloaded on **2**  Supplemental Tables: Additional file 2 contains Supplemental Tables S1-S21. (XLSX 4872 kb)
Genes (1325): ANKRD44 GIPC3 ZNF850 ACOT11 CEP112 PCDHA10 PNN LHFPL6 PDE1C TSHR ZNF706 ESYT1 CHERP ADPRHL1 IRF6 KCNIP1 AJAP1 VCAN CEP170 LZTFL1 EPAS1 CADM1 CCND3 NCOA4 PPP1R2 MUSK MUC6 LRRC38 PRSS23 HECTD4 LOXL1 TRPM6 GABRE PCGF5 ENPP2 RPL37 RCC2 STIP1 ALK MAPRE2 ATAD2B ADCY2 TRA2B ARMC8 CTSZ OBSL1 VPS50 ADCY3 ZNF283 PDGFB SLC26A2 KCNT2 DPF3 RASSF9 RUNX1T1 PCNX2 RAD51B SYT16 KMT2E PIM1 NNT SLC38A4 NCKIPSD VWDE TP53TG3D TRIM64 PRDM8 RIMKLB DYNC2H1 ELAVL2 CD4 UNC5D CNNM4 TOGARAM2 ARHGAP21 RAF1 NKX2-5 SCN8A CRK TLE4 DENND1B ZNF555 EDN1 ZNF611 LIMK2 NR4A2 NKX3-1 ANKS1B DRGX CYP39A1 CYP2A6 FAM151A EPGN RABGAP1L PPP4R3A CDC16 ZNF519 ZC3H12C IAH1 CSAD COPS8 NEO1 CCDC186 INO80D NLRP4 CATSPERE PRIM2 SYNE1 MED4 LAMA4 KIR2DL1 TM9SF4 BAGE4 SBF2 OR8J3 SLCO1C1 KHNYN SLCO1B1 ZNF668 CPED1 ZNF99 ATXN2L CIDEA FNDC3A NOL4 XBP1 MNDA DNHD1 SYNCRIP PCDHA12 SESTD1 RXRA LRRK2 IGDCC4 KIFC3 ITGA7 FOLH1 LRRFIP2 CHEK1 TIAM1 MKX NOS3 RSBN1 SF1 UHMK1 BMPR1B PIKFYVE IL33R PRKAR2B BAGE5 REV3L AP3B2 ZKSCAN2 PGAP4 NOTCH1 NYAP2 LRP2 MAGEL2 CD1B DOCK2 AP2A2 SPATA31A6 CSNK1G3 SYT2 BIN3 SPTLC2 MYT1 UBR4 XPOT HCN2 ASPM ORC5 PTPRT USP7 RAVER2 IL10 MAP3K7CL PADI4 TMPRSS11A TOGARAM1 SPSB3 SPOUT1 TCF3 POGLUT3 POTEH ADAM19 GPAM COL6A5 ANKHD1 EYA2 MS4A1 ATP6V1C1 MAP3K20 NBPF10 SRSF10 CEACAM5 C3orf18 ASCC2 FAR1 DLGAP2 SPART TPM3 PROX1 ZNF561 RCOR1 ACVR2A SEMA3B PNPLA2 DDX31 PPP1R1A GTF2IRD1 TTN TXNDC12 GKN2 LRRTM4 CAMK1D CTNS CSMD1 DCC STX3 DSC1 ACE2 MAP9 ANKRD30A SEMA6A PAFAH2 BCL9 SOBP SLC24A1 ELF5 MAVS ERCC6 SNAP25 FOXP2 ADCYAP1R1 FNDC3B SLC8A3 AGK SPINK5 SEPHS2 FGB MARCHF3 POLR1D PALD1 ERBB4 SEMA5A RSBN1L STIL IL22 ZFP64 USP4 CFAP91 MRPL9 SLIT2 RHBDL3 KIF11 NAALAD2 DHX30 PTPN3 GAL3ST3 BLM ECT2L PTPRC KIAA0825 LRRN1 ZNF30 SMARCE1 TNFRSF1B SLC19A2 LRFN2 NME9 ZNF716 ZNF557 ADPRS ZNF48 ZNF775 BRINP3 SAXO6 EXOC6B KCNQ3 NRK PDE4DIP RCL1 SGCD ZNF793 ACACA P4HA1 FGF5 CLCN3 GAA BACE2 ANKAR HELZ SPOCK1 MYO5B HYAL2 KCNN3 PCDHA2 RBM3 LRRFIP1 EIF4EBP2 LSM14B SULT1B1 KCNA2 CLEC4E ATP5MF-PTCD1 KNOP1 PSMA3 DIP2B EHBP1 GNPAT MOB3B DNAH10 CWC22 PDE1A RIF1 PM20D2 PBX1 DOCK3 ZCCHC24 AGAP2 TMEM132B KCTD11 OSBP SEMA3D GABRA1 ADGRV1 OLFM3 MUC16 HIF3A SIKE1 CCDC34 TAF12 EFCAB6 FSIP2 VPS41 SLF1 DLEC1 CFTR PCDHB6 IFIT1 TMEM185B BPIFB4 CSPG4 DQX1 RBKS ABCD2 ACTL6B CSMD3 DDX60 NR1H4 CLBA1 ZNF648 MFAP5 SYNPO PLG VPS13D KLC4 DNAI1 IRAK4 ID4 ELMOD1 MRPL30 BECN1 DSEL ORC6 THRAP3 APAF1 SMARCB1 PIP4K2B ZNF398 UCHL5 DNAH7 TNFRSF11A PCDHA9 PDE3A CNTNAP4 LSM8 NDUFS1 DERA SYNGAP1 ZNF805 BOD1L1 PGC SUPT20H CEP290 DNAH8 STAT4 NF1 WDR17 CDC6 NTNG1 ERFE NELL2 FLG2 ZNF880 TMPO INTS10 TFR2 PPP2R5A ZNF664 HOXD8 ELAVL4 SRC ZCWPW1 TRPM8 CTNNA2 PJVK PCDH11X OPRM1 NSD2 LRRC8A COL11A1 MAP3K5 KCNQ5 AGMO SAV1 UBASH3B PCDHA7 CUBN ATP10D USP48 SPATA18 SATB1 PDE3B DAZAP2 B3GNT9 STK31 ASIC5 PLSCR4 EIF4A2 ATP5MF TXNRD1 NRG2 LRP1B ZNF736 COPG2 TMEM35A LRP1 PDE4D COL21A1 COL4A5 NALF1 TRPA1 NBPF9 OTUD7B C1S ZNF43 NBPF20 R3HDM1 PIK3C2G PLEKHA3 NAV2 ANXA2 IFNA10 AUP1 COCH SETD5 TACC1 FAM216B CBX7 RBM10 VPS13A MCM2 PERM1 PYGL PID1 NIPSNAP3A RGS2 HMG20A UGT3A1 GREB1L EIF4G3 RPL15 TPR NKD2 THOC2 MFN1 SCAPER PI15 AK9 DOCK9 NETO1 ACOX3 FBN2 SACS LIFR C21orf91 CADM2 CHD3 FBXW7 FUT9 MICAL3 CACNA1E TRDN HTRA2 AFM PDCL2 ARFIP2 SALL1 HCCS CYB561A3 NBEAL2 DEFB119 ZNF730 ACOT13 IL20 EFCAB13 ZNF605 BCORL1 EED TMC2 H2BC21 SLC39A10 HK1 CAND1 FAP VN1R5 LHX8 NTNG2 AHCYL2 ANKRD34B RDH5 RPEL1 CEP68 GAS6 PIK3R3 NCOR1 TEX47 GJA3 ZFR NLRP7 MCF2L2 COL5A2 TBCD NBEAL1 HNRNPC MAP2 ATP1B1 CXCL3 RECQL5 ZNF492 IKZF3 TRDMT1 LRIG2 GRXCR1 FAM227B TTC4 IGF2BP1 SLC22A24 MXRA5 ZNF268 THSD7B NTRK3 CEP104 GRID1 CAMKK2 CEP128 EVI5 NCOA3 GAGE1 ST8SIA1 CD86 CDYL2 PRH2 THEMIS MTF1 CXCL9 ACOT2 LRRIQ1 NUP153 ZNF442 DHX35 MRFAP1L1 RFT1 RRM2 BET1 SLC13A4 ARF3 BAGE3 ATG7 OR2L13 CLCN4 SEPTIN1 CMYA5 CNGA2 GP2 GABRG1 LRRN3 SULT1C2 TRPS1 IQUB UBE2Q2 SPATA13 WDR36 SLC12A8 DDX1 HYDIN MBD5 SETBP1 MARCHF1 ALDH1A2 SH2B3 MTCL1 TMPRSS3 PIK3CD PNPO AP3B1 PHEX IDE TTC13 CNKSR3 TMOD2 SLC38A2 SLC2A9 CILK1 HTR2C CWC15 HDAC9 EIF4G1 RBFOX1 PCDHA4 OR13C4 CYP26C1 SNX6 SERPINB12 PCDHA6 DYRK4 TCF4 SIM2 TSPAN19 ARHGAP24 HCFC2 PPP1CB PFDN6 ELP3 CSNK2A2 TYW5 ITK WFDC1 PINX1 YWHAH EPB41L4B SPTA1 ACTG1 RIC3 SHROOM2 FLRT2 MAF KMT2C ATAD2 NRXN3 SLC71A2 CHRNA9 TARBP1 FGF17 A2M ATP6V0A2 NRXN1 G2E3 CALHM5 CFAP69 SORCS1 CUL5 ATP12A TLN1 ADAMTS14 MTRFR KRR1 RPA3 PAX6 SLC5A8 PRH1 FHL2 MINAR1 CDH9 LRCH2 LAMA2 CNR1 GOLGA8A ST8SIA2 ELMO1 NTRK2 AKAP11 LRFN5 HECW2 RUNX1 TM7SF2 VGLL4 ST6GALNAC3 ANK2 PCDHA1 LRBA BLTP1 UTP25 ZNF37A ARHGEF12 TP53BP1 CDK18 YWHAZ KIAA1210 PCDHA11 BCL2 HIC2 CETP WDR72 PIH1D2 SLC4A7 CHN1 HP SLK C19orf53 RALGPS2 ABCA12 WWC2 ATXN1 XKR4 CHURC1-FNTB ARID5B KCNN2 KCNA6 SLC7A2 TTC12 SH2D3C LRRC74A ADAMTS15 ZNF273 GSG1 AMY1A PSMF1 RPS6KB1 LRRC7 CDKN2A RNF212B ERAP2 CCDC3 LPCAT2 MAPKAPK3 MUCL3 VAPB TENM1 GNB4 KALRN DEAF1 NOD2 MFAP3L MYO3A BTBD9 ATXN2 FBXO25 NAP1L2 MPRIP NLRP12 FAM153A SLC22A23 FAM194C CFAP61 UTY NEIL1 ZNF680 NUCLEOLIN TMEM63C ANKRD55 GPR12 RHOU DCDC2C MYO15A LAMP5 RXFP2 ZNF639 HS3ST3A1 KSR1 SNX9 MAST4 DUSP7 SOWAHC FDXACB1 MOBP RCC1 LAMA1 LEPROT LRTM1 SNX13 ANKRD30B PTAR1 LAPTM4A GGNBP2 MEF2C TMEM158 BRCA1 EFCAB9 SFRP4 ITPKC CXorf58 BSN TRIM51 AHNAK LMTK1 MDN1 CCR2 PRSS35 KIF4A RBL2 EGR4 FBXO32 DCAF10 CTNNA3 MME ABCA6 PPARGC1A CDH12 LRRC52 TMEM267 SH3KBP1 CCDC177 KGD4 FBN1 TMED4 OTOGL MUC4 ZNF470 OTUD4 STK38 SHOC1 SGPL1 NACC1 SEMA3A RPL10 TGFBRAP1 AZGP1 CPT1C PRC1 DYRK1A SUB1 DDB1 CDH4 GBP5 FCER2 ATRNL1 SMIM15 UBXN7 PDE8B SLC2A1 GPRC5A TRAF5 TBC1D8 SBSPON POLR3F KIAA1217 ROCK1 OFD1 UBE2N CACNA2D3 CYP26B1 BLTP3B PDE10A GALNT17 EPHA6 IPCEF1 SNRK ZKSCAN7 DNAH11 H2BC18 PTPRD PLCE1 MSR1 SLC30A7 FARSB TG SLC25A27 JPH1 TRNT1 EML2 DHRS13 AFF2 NLN RCAN2 ADGRG4 PREPL RUNDC3A PTPN2 TP53 ARL6 VPS13B SPATA6 NR4A1 HMGB2 LPO YAE1 SLC6A4 ZFP1 MAP3K8 C11orf71 ICA1L SORCS3 MPDZ PCDH19 REDIC1 EBF2 ST18 PSG9 JMJD1C DMD USP45 S1PR5 ROBO2 ENOSF1 SEC13 RAB37 UBAP2 ZXDB TNFRSF10D CDK6 TMEM87B NCAM1 NCKAP1L TMED1 IQGAP1 DNA2 ZNF432 PDS5B GUF1 ZNF804B ABHD12 ITPR2 RGS6 ABR KMT2A TEP1 ZNF790 ACO1 ADAMTSL3 CMIP CYP2D6 MUC19 UNC79 CDK14 MCMBP ENDOG TMEM232 METAP2 MAGEC3 ORC1 PCDHA3 AMY2B GFPT1 ARHGAP23 DESI1 ZHX2 ALDH1L1 BIRC6 FTO SUZ12 FAM178B MYADM PLCXD3 KLK3 MRTFA PCYT2 IRAK1BP1 ELAPOR2 CCT8 GIMAP7 ARFGEF3 PCDH15 B4GALT5 C19orf44 PAPSS2 GRIA3 KCNMB1 STX1B SFRP1 COL5A1 METTL17 PTPN13 ZNF185 RAD23A ZNF354B LRRC4C PABPC3 RLBP1 HERC1 DMRT1 PYGO1 SMYD1 ZNF83 NOS1AP ZNF287 MATCAP1 CALML4 PAPPA FOXN3 PEX3 PRKDC SEPTIN7 STX6 RPS6KA6 EFCAB5 MYO16 TMTC1 CDC45 MIEN1 MAP4K4 MYEOV HMBOX1 ELOVL4 OSBPL8 SYCP1 RNLS IQGAP2 PCDHA5 TASOR LMO3 CYRIA PHF10 SEMA4F NUP58 AGXT N4BP2 SOX5 MEGF10 MEI4 NHSL3 GAS7 OSM TRIM33 PLXNC1 SPG11 AFP ZNF746 INTS6 SLC25A53 RPS3 PRR27 PRKCE API5 WRAP53 NDUFA5 TCEAL6 NRG4 COL19A1 YTHDC2 ETNPPL DNAAF19 CD48 ADGB SEC24B ZSWIM5 CYP27C1 ARID2 AMY1B RGS21 ATF1 ANKHD1-EIF4EBP3 CALD1 CNDP2 MLXIP CEP164 GASK1B RSRC2 ZFHX4 MATN1 SEMA6D ZC3H6 SLC9B1 NCOA2 PITX1 GUCY1A2 CHD7 ADGRF5 DPYS DPYD ASF1B NPAP1 CCDC82 RPL27A ZFP91 DOCK5 TBCEL HDAC2 POTEA PREX2 ANK3 RALB ADH6 WASHC2C ZBTB1 NCKAP5 BEND4 SNCAIP SPINK1 NT5E SGIP1 TAF1L SERINC1 GLYR1 ZP4 CELF3 AGAP1 ABHD5 PTX4 PSTPIP2 ESR1 KLRC4-KLRK1 FARP2 THBS4 SMYD4 CNOT1 CCT4 RASSF6 ASAH1 PXDN PI4KB STXBP4 PRKN LMO7 TMTC2 GTF3C2 MEA1 PLEKHG6 FRS2 ADAMTS1 UNC13C SPOPL SHROOM4 TRIM9 LIPF NDST3 USP50 STMN4 DHRS7 RYR1 DPY19L2 ENO4 FBXW2 CDKN2B CCDC38 POLR3E UBXN11 LPIN1 KLF13 RRP8 EPB41L5 CATSPERT SPIDR PCDHB15 CACNA1A ATMIN EDIL3 KIF21A MCCC2 TTC34 DCDC2 ARHGAP10 APC ARRB2 TNFSF15 RASL10A RALA ORC4 FAM199X RGS22 TRAPPC3L OR1G1 TNKS AMY1C NBEA NSMCE4A IL18RAP NFE2L2 SUPT16H FAM81A BRD10 BDH2 PNLDC1 GPBP1 SLC35A1 ZNF749 DERL1 ANXA11 LPAR4 SOX6 ZNF292 TAOK3 PRLR CNTN6 HOXA3 FBXO34 DLG2 DEFB115 STEAP2 UBE2QL1 CNR2 ZCCHC18 SEC61G CEP83 RREB1 ENTPD1 ADAMTS16 RP1L1 TRIM44 ATP13A3 EIF2S1 STAM PLSCR1 GIT2 NHSL2 DUSP4 ARID1A PKHD1L1 APOB ZNF646 PALM2AKAP2 CDH2 ANP32A SPACA1 AMELY RASAL2 SDC2 KRIT1 RAD21L1 RFC3 JCAD LEPR ANGPTL1 BACH2 FSTL5 OR7E24 CTNND2 KLHL24 TIMM23B FLT1 SORBS1 CALN1 CACNA2D4 ZNF180 RSPRY1 CORO2A ABLIM3 ANKRD35 PCDHA8 KDM5D IGSF23 CFAP43 LRGUK CAPN1 TRRAP USP34 TTC7A RBM17 TCP1 PRRG1 YLPM1 TMA16 MARCKS PCYOX1 ATP6V0A4 CADM4 ASCC3 TYRP1 CLEC4M BABAM2 STAU2 ANKMY2 SLC25A12 ESCO1 WWC3 GRIK2 OTUD7A MTIF2 THSD7A NEUROD4 MBD3L5 MXD1 SUGCT PJA1 CCDC17 AFDN EMSY ANKRD12 SLC39A1 PLIN2 PHLDA1 SOX9 CTNNB1 LYN CEP55 PCDHA13 RC3H1 VPS51 HDAC7 CLRN1 MTREX SCAI CFAP97 GOLGA3 COL25A1 ZNF486 ZNF3 ZEB2 ZFAND5 MYT1L UBE3B CDADC1 PSIP1 CEP350 MTCL2 IMMP2L CAMKV SYT10 WNT2 MAB21L3 RTL5 GRIP1 ZDBF2 LRRC10 EP300 P2RX7 CYLD MIPOL1 ZNF687 NTM PABPC4L KCNC2 SLC16A5

Column: 13073_2018_520_MOESM2_ESM.xlsx-Table_S11-Supplemental_Table_S11_Genes_with_significantly_different_functional_mutation_load_for_SNV_Indel_between_users_and_nonusers
Caption: pathways of interest were obtained from the Network Data Exchange [44, 45] downloaded on **2**  Supplemental Tables: Additional file 2 contains Supplemental Tables S1-S21. (XLSX 4872 kb)
Genes (1112): SHD PLOD2 ARID1A MKRN2 CTNNA3 PDZD8 ZFAT GMIP CD48 GPR12 DYSF DCDC1 FBXL20 ADGRF5 RFLNA LTBP2 SLC39A10 ADAM23 FLRT2 SPESP1 TIMP3 MACIR TMEM232 DSCAM TCHH ERRFI1 VIP OPA3 SLC23A2 PCDH19 AFDN AHCYL2 TMEM132C RAB37 RPEL1 ULK4 FOXK1 OR2M5 TMPRSS11A ITGA10 PCDHB3 GNB4 ADAMTS2 CNNM4 RIC1 ADAMTS14 ZNF730 DENND5B NDUFB9 GABRA4 POTEC DNER ZNF28 SORCS2 OR7A5 ZNF254 CREB5 GBA3 OR2C3 GCOM1 CCDC191 EMILIN3 ZNF605 ADGB ADARB2 PCDHAC2 PCDHB16 CNOT1 SESN2 MTF1 DKK2 FGF1 CTIF RORB ATP10B FBXO32 RCOR2 NUP107 XRN1 SYNM CDH22 PAX5 LHCGR MCCC1 MEIOC CATSPERD CDH11 PHOX2B CCR2 MTR SERINC5 PDE2A ADAMTS7 KIAA1549L GABRB3 SLC1A3 CD86 FNIP1 SLC32A1 GZMK DGKI TNKS ZC3H13 ATP11A GPRC6A ILDR2 DDX60L SMAD2 GATAD2A MROH9 DCAF11 DSG3 CEP192 ME1 ZNF587 LRP8 MBTPS2 ABCB1 SORT1 LAMB1 SPART ZNF544 DENND2C PAX6 OR2L5 MN1 TMOD3 PDE1C PTPN3 POLR3G TRIM50 CYP26B1 ANO4 HELZ KCTD19 DCC RPL27A FUT9 ZBBX ARL3 GANAB CRNKL1 DUSP10 MTNR1B MTMR9 ATP11B ARID4A OR5H14 CHD7 RPRD1B FSBP ZBTB47 PCGF3 RTL3 ZNF880 HMGA2 FAM90A1 DNM1L ST6GALNAC5 ALX4 CELF3 PSMA1 PCDHA10 ZNF662 DNAAF11 CLMN B3GNT2 OR2B11 SLC7A11 STIM2 PLEKHA2 USP20 RNF180 PNMA8A RASGRP3 NIPAL4 VPS13D MATN1 LUC7L3 PSG3 AGFG1 SESTD1 ZNF665 CFAP97 POFUT2 VASH1 PKP3 VPS13A VCPIP1 ZNF81 PCDHA11 LZTS1 ETV4 OTUD7B PAPOLA RELN AWAT2 GRIK2 PRKCB CCDC169 BDNF INSYN2A AZI2 RAPGEF1 PTGFR ZNF521 SUPT5H CEP63 LAX1 DCAF5 GPM6A TMEM248 TNR MEI4 WDPCP BOLL OTUD3 NALF1 TCAF2 KCTD20 VRTN TBX22 ALCAM ARFGEF2 PARD6B PCDHA12 SYNE1 USP8 PI4KB NAP1L2 DCAF10 FAM20C CDC42EP4 MTHFR LRRC63 HEXIM1 SMC1A PDE4A MBNL3 RNF139 ADCY9 ZC3HAV1 UBQLNL GRID2 MAGEB2 LAMP2 ALDH1L2 ASCL4 PTER BEND3 LRRC18 PDE6B FPGT-TNNI3K ENO3 KCNJ12 STAU2 PTPRT MAP3K13 TDRD1 NR4A2 UBR2 TGM6 GPRC5A SPRR2E IQSEC1 ANKRD6 PSD3 TMEM47 ARHGAP27 DZIP1 IKZF2 PHTF2 PRDM13 SUCLG2 MYO16 MYOM1 CCDC27 SLC13A1 ICE2 FJX1 CCBE1 PPFIA2 ADAMTS3 ATAD2B DEK SNX8 CBL DEPDC1 CYP7B1 ITSN1 NLRP1 ZNF716 HPCA IFI16 WDR87 USP13 SNAP25 COPS7A TESPA1 MAGEH1 RFLNB RD3 ARHGAP39 TSLP DOCK11 SEMA3A PADI6 USP54 FCRLB BMAL2 BCO1 RSU1 KRT38 RABGAP1L HDGFL1 AMDHD1 SLC7A5 ABL2 LHFPL6 LRRFIP1 DPYD ZFP14 VGLL4 HSPA9 MARCHF1 REG1B CTSO OSBPL8 EP300 PDZD2 PRDM9 CCSER1 KMT2E NDUFAF4 SLC45A4 GRM3 TRAM1L1 SIGLEC1 MRAS SPG11 TRO ADA2 EML5 GPR161 HTR3A AGPAT5 TPPP ELAVL2 ZDHHC14 TMEM267 CBR1 CLIC5 GAL3ST3 GPLD1 SAMHD1 IFFO1 SLC20A2 L1TD1 TTC16 GNAL PRKAA2 ADAMTS12 FAM161A PAPPA IL20 ACKR3 KHNYN ZNF704 OLIG3 CCDC102A ZNF566 SFMBT2 EPHA3 ZNF664 RIF1 ETV7 SYT16 SPATA13 MYOC SMCO2 CCDC3 ZNF701 CFAP43 LARP4 SYDE2 IMPG2 VWC2 INO80D OPN5 GLB1 ANKDD1A EPHA7 EMILIN1 LRRK2 NIPBL CLEC3A HERC1 VANGL2 RFPL3 KCNT1 TMEM150A NUFIP2 KIAA1210 NEXMIF ZNF407 SLC24A2 PRKG2 XCL1 KCNJ18 COL9A1 MYLK3 STC1 DCAF8 FSHR SPEG EVPLL RP1L1 IFNG ZNF534 TRMT9B MAGEB3 ZFP90 RTP4 HPSE2 CLP1 PCDHB11 CUEDC1 HAO1 ZNF718 NUDT7 DAZL BICC1 RAB5B APBA1 DYNC2H1 PLOD3 FASLG FAAP100 C14orf132 ANKS6 UBE2E2 ZNF770 SCN9A GRIA1 DTX3L RIMKLB LYAR SHPK NCF4 COBLL1 LRP2 PDE6A TMEM135 GRM8 TRIM49C NKX2-2 CDK20 RET FRG2C SERPINA12 KEL CERS3 PKD1L3 OR10H2 POTEM PNPLA8 AGBL1 SP140L F13B GLRB SPATA19 MFAP3L LONRF2 BLTP2 ZNF461 CRYBG3 SPMIP4 PIK3R1 EPB41L3 PAPSS2 ASPM PEX11B AFF2 SNX30 ZNF208 TRIB2 KCMF1 HAND2 UNC13A ERBB2 COL3A1 RHPN1 ABCC9 PLXNC1 MLIP ACSM2A OR6N2 USP46 ST6GALNAC3 OR4S2 APAF1 CUL4A LMNTD1 PGAP1 SIRPB1 ZNF468 LIG4 MC3R SLITRK2 WTAP SZT2 ADAMTS10 OXSR1 YOD1 SLC5A8 SLC39A8 ZNF429 NOD2 BCL7B LATS2 ZP4 LNX2 ZNF831 PTPN4 OR5D14 PDE11A GRHL1 TNIP3 FRAS1 CHERP CHRNA6 PHEX ETV1 ZHX2 MPHOSPH9 TLR7 CACNB4 RRAGD IGSF9B ALKBH4 TACC2 DNAJC10 UTY ZNF561 MAB21L2 KCNC2 ARID4B PRKD1 PAPOLB LRRTM4 GCSAML VTCN1 ZNF185 SHISA6 ZNF197 ZSCAN23 ADRB1 C10orf90 MAN2B2 DDX6 DDHD1 FXYD3 ITGB2 PAK1 ATG7 KDM1A TMEM240 ESRRG SLAMF8 ARID5B ZNRF4 USF3 CDK13 TC2N USH2A RFX3 ZNF670 FRMD6 ZNF445 APPL1 AOX1 MYO1H BPIFB4 KCNMB2 COL22A1 PCYT1B KCND1 HIPK2 DCAF4L2 ASH1L MAVS KDM5D GORASP2 NUB1 MIPOL1 VMP1 ZNF486 FAM222A ASB7 RBM27 PHF20 H2BC21 TLL1 ALPL PAFAH2 LMO7 FSTL1 HSPA1A SMURF1 BAZ1B PLPPR4 C1S PAICS GRIA4 CCDC50 ZNF568 KLHL24 H2BW1 WWC1 PCDHA5 HDGFL3 OR13C4 TBX18 SERINC1 LRRC34 ZNF559-ZNF177 PSG1 RIMS3 ZNF804B MT1HL1 ZNF628 BBS9 KCNV1 SVOP TSPYL6 OTOA KCTD8 DIDO1 LTN1 ZNF439 ARF3 NLRP3 PCDHGA11 NR1D2 COX10 ZNF679 SLC22A23 SGCB UNC5C ZEB1 CUZD1 CAMSAP1 H6PD HDAC2 GLS OR5AR1 F5 OR5L2 ALKBH8 SAMD12 FAM117B UBE2NL OR4C45 KDM6A ZSCAN12 PDCD2 PABPC5 ADAM2 RDX MVB12B HTR4 CCDC87 TBC1D32 ACBD4 C16orf46 LCLAT1 LARGE1 KCNH1 CABP1 ITGB8 MTREX KLK8 QPRT ARHGAP28 FBN2 ASTN1 C10orf88 KCNMB3 HERC3 ABAT PALM2AKAP2 TMPRSS11B LRRN3 RSBN1 ZIC4 ZNF420 FOXE1 COL27A1 SMARCB1 SCGB1D1 S100A7A SLC6A4 ZBTB20 COL15A1 DNAJB13 MANEA CDC42BPA ANO6 SIL1 MRFAP1 LMNB2 UCHL5 TLR4 AUTS2 ZNF676 COMMD9 POLN SORCS1 IRF2 TP53 UTP25 SLC24A4 ACO1 NKX2-8 EMP1 ZNF599 WDR5 PLA2R1 ZNF177 SLC7A2 SH3PXD2A LAMA3 FOXL2 KLRD1 ROR2 ZNF621 AVL9 SCAND3 ARL11 GAGE1 VWF PCDHA9 PSMD11 PTPRD SOX13 NRP2 CNGB3 RBM11 GRM7 RGS6 MYO18B PHLDB1 ASCL1 METAP2 PRR27 MYCBP2 DGKB ZNF469 FAM120C OAS2 RFT1 ARSL UHMK1 OR6C6 ODF2L MSI1 COL6A6 SH3BP5L SETD9 SLITRK4 NRXN2 CCAR1 AP3M1 OR2L13 INPP4A MRPL19 ZFHX3 SLC17A6 SLC38A4 EDIL3 KMT2B PABPC4L PHF21B SHOX2 DLC1 PCDHGA2 RUNX2 ERVFRD-1 ZNF658 OR4C15 CHST4 TAL1 OBSL1 ZNF786 ADCY8 CPT1C USP30 ZNF669 ZNF224 CYP4F2 ARHGEF4 SV2C GSTCD NAV1 NMNAT2 TTC14 GLB1L GPRASP3 SDHA PARP4 HRH3 FMN2 CLCN7 OR5AS1 SOX9 ST6GAL2 ARFGEF3 OR4C16 CUBN RBMS2 SLC5A3 SBF1 HAP1 IRAK3 GTPBP1 ARK2C CDC42SE1 TNS1 GLIS2 PAH STIP1 PRKD3 CNTN5 NRSN2 PRDX3 SGIP1 MRE11 WDFY4 OR2L2 CALML4 STK32B GPRASP1 RB1CC1 ITPR1 CACNA2D4 OR6K3 RAD50 MUC12 EED PTCH1 ELOA2 C1QTNF3 ZNF398 GPC6 BATF3 PM20D2 AKAP5 STARD10 SIX1 HLX PDZRN4 CACNA1A VWA5A AP2A2 RHBDD2 CD1A RPS6KA4 HOXA3 SAMTOR ADGRA1 KIR3DL1 LRRC55 RAD54B OR52R1 SOX6 HSDL2 CSPG4 PBRM1 TRIM13 CLCN4 ZNF229 POU4F3 CRPPA ATP1A2 ZFYVE28 GAD2 MYC MCM5 CACNA1I ANKRD36 GSE1 IL17RC ZNF440 RAP2B DISC1 TECRL TRPM5 THBS4 FSTL5 DNAH1 TIMM17A PRR15L IL12RB2 SPATA17 CHST6 TNFSF13B VWDE AXIN2 NUP98 MSANTD1 GADL1 RGS12 RHOH GALNT14 ATXN1 MAPRE2 VPS13C ZNF479 EDC4 HCN1 TBX20 MPPED2 PCDHB7 DPH3 TMEM245 SKIDA1 RBM5 EXOC4 ATP8B3 CDC27 C1QTNF8 RCC2 ZNF506 PHLDA1 ADGRL4 CALCR ZNF239 PRAG1 LMO3 SH3GL2 OR52M1 RNF145 PPFIA1 DIXDC1 H2AJ IVL JMJD6 TRIM49B DSG4 MMP16 JCAD TENM3 IGLON5 RHOJ PIEZO2 TTK KLHL40 SYK ATRNL1 KCND3 SLC8A2 SLC7A4 FLT4 PMAIP1 RLF KIF21B GRM1 PPFIBP2 FGF5 THAP3 GRIN3A VPS4B NXPE2 CALCA CDK5RAP3 DAAM2 ZNF235 HUS1 LDLRAD2 RAB3B GAS7 GORAB PCDHB5 PSG7 HS6ST3 GPAT4 TRAF5 SORCS3 CREBRF NCAPG2 ZNF835 KIAA1755 DICER1 SCN3A ZNF696 CPLANE1 LRP1 DMRTA2 SH3RF1 ARHGAP26 TMIE BTBD9 RBFA FASN SLC25A53 ZNF236 ITGA2B HEYL NPAS2 CEACAM1 PLXDC2 PARVA MAGI2 MYOM3 ZDHHC2 CD1D DNAJB14 ARB2A R3HDML SULF1 EPG5 KANK1 ARHGAP24 HRH2 CCSAP NYAP2 B3GALT2 CACYBP ZFAND5 USP29 FNDC3B CSMD2 ARHGEF33 EEPD1 PTBP1 KCNAB2 SLC35F3 PWWP3B KRTAP9-1 AAK1 TNPO3 IRX2 BOC NETO1 FAM170A HDGFL2 REG3A SCN4A C10orf71 CADPS IGSF11 CTDSP2 MCTP2 PRC1 SLCO1A2 USP33 ARHGAP23 FUT8 NUAK1 PEX3 SH3TC2 ANKK1 P2RY14 FAM47A TUSC1 ST8SIA2 DDX4 FERMT2 TBL1XR1 ZSCAN31 WDR17 CDH10 AKNAD1 EIF4G3 DPYS DIPK2B SEMA3B NEDD4 AMER1 SLC12A1 RALGAPB NXPH3 LRFN5 EIF4E SEC63 PCARE CPPED1 PMFBP1 ITGB6 TMEM35A CDYL2 PRUNE2 ZIC2 PLEKHM3 SLC30A8 SSPN ASB4 RTL1 ACTN2 ATP1B4 AK9 KIR2DS4 NFE2L1 MYSM1 ZNF33B GCM1 DST SAMD4B LARP4B TRPC5 RPL15 SETX
